Paper: PMC6563814
Gene lists read by software from the paper's tables and supplementary files (Rummagene). Names were converted to human gene symbols, whatever the organism studied; row order is not kept.

Column: v1.xml-Table_1--Gene_name
Genes (6): MSH6 PFDN5 CARNMT1 LMNB1 AKAP8 DNAJB6
